Paper: PMC10036544
Source: Rummagene, which extracts columns of genes from supplementary tables. Genes are given as human symbols even where the study used another organism, and not in the table's order.

Column: 41467_2023_37021_MOESM6_ESM.xlsx-Supplementary_Data_2-Supplementary_Data_2_Core_cSCC_adhesion_proteins_quantified_by_LC-MS_MS
Caption: IACs. Liquid chromatography-coupled tandem mass spectrometry (LC-MS/MS) analysis identified 191,683 peptide–spectrum matches, from which 17**2**  Supplementary Data 2
Genes (56): ARHGEF2, ABI1, PTK2, CORO2A, ITGB1, RAC1, PPP2CA, ENAH, LIMS1, ITGB4, SLC3A2, VASP, RHOA, CSRP1, MYH9, ITGA3, ITGAV, CALR, PARVA, ROCK1, KTN1, FLNA, ACTB, MSN, ITGA6, FBLIM1, HSPB1, RAVER1, TUBA4A, TES, PALLD, VCL, CAPN2, SVIL, TUBA1B, FERMT3, MARCKS, LASP1, CFL1, TRIP6, EZR, PPFIA1, ACTN1, PXN, CTTN, CORO1B, PRNP, RDX, PLEC, ILK, CAV1, TLN1, FHL2, MACF1, ARPC2, VIM

Column: 41467_2023_37021_MOESM8_ESM.xlsx-Supplementary_Data_4-Supplementary_Data_4_Differentially_regulated_cancer_progression_genes_upon_Mena_depletion
Caption: Upon mechanical stress, emerin is tyrosine-phosphorylated at both Y7**4**  Supplementary Data 4
Genes (48): TWIST2, FSTL1, SRC, IL1B, EMP3, AREG, LAMA5, COL4A2, TBX1, CTSK, EPAS1, CLU, MMRN2, LOXL2, PLAU, CTSH, PLEKHO1, VEGFA, CDH11, AKT3, CCDC80, EGLN3, SOX9, SH2B3, TLR4, FN1, PECAM1, CD24, ANGPTL4, ADAP1, IL1RN, PLCG2, ITGA5, CLDN7, MMP1, ARHGDIB, COL18A1, CHAD, PDPN, ID2, ID1, C3, PTX3, ADGRG1, COL4A1, NOTCH1, PMP22, ARAP2

Column: 41467_2023_37021_MOESM7_ESM.xlsx-Supplementary_Data_3-Supplementary_Data_3_Multiplexed_gene_expression_analysis_of_detected_cancer_progression_genes
Caption: expression of 770 genes associated with cancer progression (Supplementary Fig. 4c, d; Supplementary Data **3**)  Supplementary Data 3
Genes (416): DENND5A, PPP2R1A, SORD, CTSL, SNRPF, THBS1, EDN1, SFRP1, HPSE, FGFR3, VEZF1, PGK1, PRSS22, STAB1, ADGRG1, VEGFA, TJP2, SP1, F3, TSPAN1, TGFB2, RGCC, ERMP1, MED1, RRAS, S100A7, TP53, EPS8L1, ROCK1, BAD, MAPK3, SMAD2, SPARC, RBPJ, ERBIN, LLGL2, PIK3CD, STAT3, PLS1, ROCK2, MET, VAMP8, B3GNT3, CDK14, SLC37A1, NRP1, COL4A6, IL1RN, MAPK1, MISP, CUL1, BRMS1, DSC2, PLCG1, DENR, TMPRSS4, NUCLEOLIN, AKT3, SERINC5, MUC1, PYCARD, CTNNB1, DESI1, CDH13, EPHA2, P3H2, VHL, MAP2K4, EIF2AK3, CCBE1, RAB25, SLPI, KDM1A, CD82, ICAM1, FGFR1, EPN3, PLAU, CDH2, SMURF2, CBLC, CEP295, RBX1, ZFYVE9, OGN, SERPINE1, VEGFC, LDHA, MMP1, SMAD5, NF1, LAMB3, RAC2, EIF4EBP1, RNH1, EPHB4, CD44, CDH1, CYB561, PMP22, CD2AP, ERBB3, ANGPTL4, TGFBR2, SRC, RPS6KB2, CHP1, MAP2K1, COL6A1, ALDOA, ENO1, EGLN2, HSP90B1, PDGFA, CXADR, EIF4E2, AGR2, DLG1, FERMT2, RBM47, IGFBP7, ID1, TWIST1, POPDC3, CAVIN1, ETV4, ARAP2, GSN, HIF1A, NFAT5, PTPRM, VEGFB, HMOX1, HSD17B12, EREG, TIMP2, BMP4, BMPR1A, PPP2CB, IL1B, CDH11, TCF4, VAV2, MAP2K2, TCF3, LOX, PLEKHO1, AAMP, FOXO4, HDHD3, SMAD1, EP300, ERBB2, SRF, MMP2, WARS1, MMP3, RAF1, TIMP1, TXNIP, TMC6, NR3C1, CLDN7, SYK, CD46, AHNAK, ACVR1, KRT7, GPI, AGGF1, CHD4, MED23, MAPKAPK3, SPHK2, TNFRSF12A, LIFR, GRHL2, VPS13A, ECM1, CDKN1A, NME4, TYMP, SCNN1A, TIMP4, SERPINH1, RPS6KB1, EGLN3, PKM, DCN, SH3YL1, SOD1, SRPX2, SACS, CD24, LAD1, PDCD10, CHAD, FBLN1, PDGFC, ADAM9, MTA1, PIK3R2, CIB1, RHOA, INHBA, ITGA1, NME1, VAV3, LOXL2, MTDH, CREBBP, COL1A2, BMPR1B, EPHB3, AKT1, COL7A1, FRAS1, HSPB1, APC, FBP1, GALNT7, PFKFB4, ELF3, SPINT1, MMRN2, SMURF1, NDRG1, ZFYVE16, PPP3R1, NRCAM, MMP14, FUT3, PTGS2, PECAM1, ESRP1, SPINK5, BAG2, NF2, CAV1, KRAS, MTOR, JAG1, FHL1, GTF2I, HSPG2, DICER1, RBL2, EGFR, PNPLA6, NOTCH1, ITGB4, ITGA2, EPAS1, NRP2, HRAS, RUNX1, ADAM15, FAP, HEG1, OVOL2, SH2B3, SRPK2, ELOC, CASP8, ADD1, ITGA5, COL18A1, TFDP1, MGAT5, TPM2, RBL1, CLDN4, MYO1D, CDC42, PDPN, HK2, SLC2A1, PTTG1, WWTR1, CDC50B, LAMC1, SIRT1, MYLK, CLDN1, PTK6, EMP3, SNAI2, FN1, TNFRSF1A, JUN, UBA52, ADAM17, AKT2, ID2, TBX1, KRT14, LAMA5, GLYR1, CKMT1A, PIK3R1, IL18, SEMA3E, TNC, ITGB8, SMC3, CDS1, RAC1, SH2D3A, SKP1, HIPK2, PIK3CA, IRF6, ILK, QKI, EPHA1, PTX3, CRIP2, CTSH, CLIC4, CTNND1, ST14, SYNE1, CLEC2B, HDAC5, CEP170, TGFBI, NAA15, ELOB, KRIT1, ADAP1, DST, LAMC2, ITGB1BP1, S100A14, SMAD4, ITGB1, ZC3H12A, C1S, IL6, CLU, CCDC80, CXCL8, TNFSF10, PTK2, COL4A2, SETD2, RB1, CDKN2A, PPL, AP1M2, LTBP4, MTBP, TLR4, MYC, C3, SLC12A6, COL5A2, TWIST2, LAMA3, MAP3K7, ELK3, CAMK2D, SET, ATP5IF1, ID4, OCLN, GPX1, HOXB3, VIM, SMAD3, FSTL1, P3H1, TCF20, EVPL, ARHGDIB, ITGA6, TGFB1, PLAUR, PRSS8, CTSK, BTG1, SDC4, BMPR2, PDK1, SOX9, LGALS1, RAMP1, COL4A1, AREG, DAG1, TOM1L1, RPS27A, TACSTD2, IL11, PDCL3, PLCG2, SLC35A3, FBN2, NFKB1, CALD1, RTN4, IL1A, MCAM, CYP1B1, EPCAM, ARHGAP32, F11R, PTEN, STAT1, AGRN, ITGA3, ITGB6, OAS1, PRKCZ, PTK2B, HIPK1

Column: 41467_2023_37021_MOESM5_ESM.xlsx-Supplementary_Data_1-Supplementary_Data_1_MS-based_proteomic_analysis_of_patient-derived_cSCC_integrin_adhesion_complexes
Caption: characterise the composition of cSCC IACs. Liquid chromatography-coupled tandem mass spectrometry (LC-MS/MS) analysis identified **1**  Supplementary Data 1
Genes (1715): KRT1, VIM, EFTUD2, CNOT9, MAPRE1, PLRG1, UBE2N, RPL23, DIMT1, CFAP20, UTP20, IRF2BP2, HSPA8, UTP23, GTF3C5, DDX18, PFN1, KHSRP, PRNP, EMC2, CYB5R3, RANBP2, EFEMP1, FUBP3, RIF1, SERBP1, WDR82, DHX15, RCL1, COL5A1, HNRNPA1, DDX39B, TPD52L2, RPS2, SLC38A2, PAM16, H2AC21, SLC35B2, CDC40, EIF2S1, NDUFA9, PAF1, WBP11, EXOSC5, NOB1, KRT24, RBM22, KANK2, ENAH, NOP14, BAIAP2, RSL24D1, SUN2, RPS28, ELOB, NUFIP2, RPF1, TUBB8, CDC73, RPS5, RAP1A, SYMPK, ADAMTSL4, TRIP6, NUP58, PPP1CC, DLG1, RPL35A, IGF1, ACIN1, DNAJC8, AIMP1, AP2M1, S100A9, HMGN4, CTSC, RPL37A, TSLIG3B, AKAP17A, RAE1, AIMP2, KDM1A, EIF4G1, NID1, CEBPZ, CNOT10, GOLGA2, RPL5, DSP, CHMP1B, PACSIN3, ZFR, HGFAC, SMARCD1, BAIAP2L1, CSTF1, PDIA3, SMARCA2, EPHA2, PDIA4, CCDC59, SNRPA, TPM4, TRIOBP, PRRC2C, CUX1, SAFB2, G3BP2, RPLP1, NOP56, PXMP2, DPM1, RPL30, PCBP2, TP63, PHF5A, TRIR, ETF1, RBM10, PSMD3, TAF15, LEMD2, IFI16, CSRP2, TMPO, NUMB, TNS3, HNRNPA0, USP7, HNRNPLL, SERPINE1, LDHB, ZNF207, RPL24, INTS14, QKI, SPOUT1, TWF1, H3-3A, PARN, AKAP8L, KRT16, PAK1IP1, GRWD1, IARS1, TFPI2, NUP214, C11orf98, CDYL, PDGFC, SNW1, STOML2, LUZP1, TCP1, XRCC5, NOC4L, ATP5MF, BCLAF1, DNAJA2, FBLN1, RBMX, FLG2, P3H1, RFC4, H1-4, SLK, KRT8, HNRNPAB, MACROH2A2, HDLBP, RGPD3, EPN2, TAGLN2, RPLP0, DDB1, POLR2D, QPCTL, SRPRB, PSRC1, LCP1, PNO1, DDX3X, RPL22, SRPX, SNAP23, DECR1, BASP1, CCAR2, B2M, CRISPLD1, TMEM33, DST, POLR1B, RPL31, LSG1, SMTN, BAG2, UTP15, NUP88, CAPZA1, PPP2CA, PPIH, LTBP2, FABP5, SSBP1, LDHA, ZNF384, BOD1L1, LIG3, MVP, PSMB4, INTS3, LAMC2, S100A1, VPS29, AURKB, MYH14, EPS15L1, C19orf53, GIPC1, PLEK, IK, SNRNP200, MAZ, DSTN, ADNP, CENPB, SF3B2, DNMT1, CTSV, USP39, GALNT2, TNFRSF6B, GTF3C3, RBM14, CD2BP2, CNOT1, VDAC2, PCBP1, ATAD2, SLC16A1, S100A16, UBAP2L, DIDO1, VPS35, CNOT3, TAF10, MPHOSPH8, ACTR3, AFDN, PTP4A1, RPL12, CD44, PRPF40A, LAMB1, TOP2B, SMARCA4, CWC22, CSNK2A1, HTATSF1, RPA2, RPF2, MAGEA4, SUN1, PHGDH, H3-7, GTF2F1, APOBEC3C, SMARCA1, SF3A2, NOP58, CHMP4B, SP100, ZC3H11A, WDR74, ANAPC7, TXNL1, RBM15, ITGB4, KRT19, SRFBP1, UQCRH, NUMA1, MCM7, PDLIM5, EEF1B2, FTSJ3, RPL4, PPL, SMPD4, PABPN1, WDR18, SMC1A, ILF3, ADAMTS1, EWSR1, DDX50, RPS27A, WAPL, MCM2, NUP85, SRP9, TRA2A, ILK, SUPT6H, ACSL3, MAP7D3, KRT83, TRIP12, HTRA1, VAPA, TOE1, H1-10, PGK1, TM9SF3, NONO, NCBP3, PA2G4, RCC2, CBX1, CPSF2, KDM2A, CDC42, CALD1, STAG2, RBM27, SNRPF, STIP1, INF2, NGDN, SF3A3, YTHDC1, POLR1G, DSC2, PTBP1, EBNA1BP2, RCC1, LRPPRC, DDX56, RPS4Y1, ATXN2L, G3BP1, SPTBN1, YWHAE, SMARCE1, MPRIP, HNRNPUL2, ERP44, FGB, TPR, RPL18A, NME2, SNRPC, EIF3F, ACTBL2, SEMA3C, CCDC86, UTP11, CBX3, PPIB, MYO18A, DBNL, RFC2, YWHAG, RPS26, ELOA, AMOTL1, ATP6V1B2, CCT7, DEK, TMA16, RPL35, PRSS23, RPL8, TBL1XR1, NUDT21, IGF2BP3, LIMS1, TRIM33, GNAI3, EMG1, TKT, SUPT5H, MARK2, WDR26, SEPTIN6, ZDHHC5, DECR2, RNF40, COL7A1, LAMA5, MYO10, LGALS3, CCT8, SOX15, MYO6, SPTBN4, ROCK1, LAS1L, IQGAP3, INTS6, INCENP, FAM120A, KIAA1217, EIF3G, DDX41, MYO1D, NKRF, CALR, WDR46, RRP9, SRSF11, CORO1B, ATP6V1F, FGA, THBS1, SRRM1, STK24, RBM26, KPNB1, IMP4, EIF2S3, EMD, YBX3, CNOT12, CKAP2, REXO4, DSG3, HMGN2, SLC25A3, FTH1, MARK3, LSM14A, SDCBP, SLC25A10, SERPINE2, BAZ1B, RBBP6, DBT, EIF3C, RPL32, RPL10A, BRD2, IPO7, PELP1, PWP2, RIOX2, PAWR, SF3B6, MED20, RAB13, RAB5C, U2AF1, STOM, PXDN, MDN1, MPHOSPH6, POLR1E, CSE1L, SNU13, LEO1, ACTR1A, USP10, COL16A1, DYNC1LI1, TMCO1, PPP1R9B, PPIL4, EEF1G, C1QC, DDX54, CKAP4, TUBB1, PSMC5, HDAC2, DDX31, QSOX1, PDCD11, PRC1, KRT6B, FERMT3, BRD4, BLM, ITPR3, THOC2, DNTTIP1, LRCH3, MBD2, SYNPO, LBR, NVL, NUDC, TJP1, THOC7, PIP, RBM12B, COL1A1, SPCS2, KRT6A, PRKAR2A, S100A2, RBM7, GNAI2, PUM3, COA5, PHLDB1, TLN1, NSA2, RAD50, ANLN, PICALM, SRCAP, ANXA1, H2BC21, NIFK, DMAP1, S100A8, RPS6, ZFY, RRP15, ZNF185, CORO2A, AHCTF1, KANK1, RBM45, CHD4, LARP4, HSPD1, CPNE3, PRDX4, CYFIP1, RPL29, CAD, POP1, VDAC1, SLAIN2, TMEM63A, MTA2, UACA, CTNND1, CDC5L, MCM5, POLR2I, LMO7, POLDIP3, EIF4A3, PQBP1, RRS1, RAVER1, MCM3, PARP1, TRIM28, AFAP1, F13A1, H1-5, RPS14, SNRPN, C1QBP, HEATR1, CBX8, GPATCH4, CORO1C, LMNB1, ACTN4, PLOD2, PPIL1, CD151, SARNP, SRSF10, NOP9, PSMD1, TARDBP, CBX5, KIF5B, PPP1R10, H2BC14, NUP54, DSC3, EIF4H, SPECC1L, NUP37, EDF1, C1orf174, TMEM201, CLTA, RRP12, FBL, SNTB2, SMARCD2, EIF3L, ESF1, BANF1, DDX5, EXOSC7, CSNK2B, SENP3, CHCHD1, RBM34, DKK1, AHCY, HAT1, LMNB2, WDHD1, HNRNPA3, NOC3L, PSMD2, MTA1, ADAR, SEPTIN11, SUB1, PLAU, EIF3A, MED16, ANXA2, PALM2AKAP2, DDX46, HSP90AB1, IQGAP1, RPL7L1, BCCIP, SRSF3, ERLIN2, ARPC2, LRCH1, FXR1, WDR12, AP2A1, PTBP3, P4HB, SF3A1, SLC25A5, NUP155, PKM, NUP50, MCM6, HNRNPU, WDR33, URB2, CHAF1A, PSMA7, PCID2, NSMCE4A, PRPF38A, ISOC1, CTNNBL1, ATP6V0A1, DIS3, NCBP2AS2, SIN3A, KTN1, CAPNS1, GTF3C1, RPS29, ACTB, CPSF7, EIF3M, PSMC1, MRTO4, XRCC6, H2AZ2, NF2, EIF3B, SEC16A, DHX33, TMED7-TICAM2, EVPL, OSBPL8, MYOF, TNPO1, KRT72, PSMD11, PRKDC, SEH1L, TMEM43, BPTF, PHF2, COPB2, CDC26, SRSF9, KAT7, NXT1, VPS26A, DDX17, SF3B1, ARID1A, RPL34, UTRN, GATAD2A, YWHAZ, PSMA1, PSMD8, SKP1, PDIA6, CTBP2, TONSL, CAVIN1, DDX51, KRT15, SIPA1L3, FASN, SNRPD1, RPL10, KIF23, U2SURP, STAG1, ARPC5, TMED2, NOL6, NUP62, RHOG, TCOF1, RBM25, RPS25, RPS16, DCD, RAD18, PSMA5, TSLIG3A, PIMREG, GTF2I, RBM42, CDK17, SMNDC1, MYO5A, RPS17, SMC2, UTP6, COL6A1, LSM4, CLTB, GNB2, ZMYM4, PLEC, RBBP7, IMPDH2, CENPU, COL4A1, PTPRK, DARS1, RARS1, LEMD3, LENG1, FAM32A, ARPC1A, CILP, FUS, S100A6, SMC4, SMC3, KRAS, UPF1, KRT17, SYNE2, ACTA1, C4B, MPG, PRDX6, EIF3I, PDLIM4, TCEA1, CDCP1, PFN2, SNRPA1, CD109, RBBP4, SMARCA5, CFL1, LLPH, EIF3H, PDLIM7, H2AX, AQR, GNL2, NOL12, RPL26, TXNDC5, SEC61B, MYL6, HRNR, PWP1, NHSL3, SLX9, MMP28, SRSF6, UTP18, CLDND1, HSPG2, KRT5, CEP131, PSMB2, GSTP1, SLTM, FHL1, RPS4X, TGM2, ARF1, LIPG, TBL3, AP2A2, PSMA2, GAR1, NCOR1, MATR3, ABLIM1, ARF6, RAB7A, SPATS2L, CACYBP, GTF3C4, LIMA1, MAN2A1, OLFML3, PSMC4, PPP2R1A, RPL27A, TUBA1C, RPL11, MAGOHB, NME1, SF3B3, VCP, KRT10, RPL13A, ABT1, NOL7, EHD3, STRN, LRRC59, PNN, PES1, PCYT1A, ATP6V0D1, FMNL2, GLIPR2, TPX2, ARHGAP29, TNC, APOB, ITGA3, EIF2S2, ELAVL1, RPS8, THOC1, BUD23, FKBP5, KLC2, CXCL6, LAMC1, CSNK1D, AP1B1, PRDX1, ARPC3, PSMB6, MAD1L1, SLIRP, PSMA6, NUP153, INTS1, CCT6A, RDX, IGFBP4, SRSF5, FLNB, POTEE, GTF3C2, RPS13, CDH3, NPM3, NDE1, EXOSC3, MAP7D1, DNAJC19, ITGA6, MACF1, RRP8, RPL26L1, CDK9, PRPF4, MGST1, TNS4, FLII, LASP1, RALY, HP1BP3, PSMD6, INIP, FOSL1, PLOD3, TOR1AIP1, TPM2, IGF2, LGALS8, CCN1, CCT5, RTRAF, SCAF11, NUP43, POLR2A, KARS1, RPS23, H1-1, FSAF1, SURF6, DYNLRB1, CSRP1, PRPF19, ALDOA, MAP4, MRE11, NOL9, HMGN1, SNRPG, CHERP, PLS3, KPNA2, COIL, EED, FLOT1, CHD1, EIF3D, LSM14B, NUP35, NUP205, CALM1, RAC2, RANBP1, RNPS1, SUPT16H, DCTN2, AHNAK2, AAAS, HNRNPF, SFRP1, CRTAP, RUVBL2, TF, EIF6, BUB3, FUBP1, RPRD1B, BYSL, CSTF2T, RNF2, ITGB1, EIF5A, YWHAB, HNRNPDL, NHP2, SSRP1, NOC2L, ABCD3, ARID2, POLR1A, HCFC1, U2AF2, SERPINH1, NT5E, NCOA5, CAVIN2, RPS15A, MORF4L2, DBN1, ERH, UTP3, GOLGB1, GATAD2B, NBN, VAMP5, H3C1, CPSF3, CCN2, GOLGA7, COMP, PSMC2, HSPA1B, SAP130, UTP4, CSNK1A1, CSTB, CTBP1, TMED9, ESRP1, RPS27, PABPC1, RAD23B, POLR2J3, KRT7, SLC7A5, CCDC80, FBLIM1, CCAR1, ALDH18A1, CD59, DCTN1, PTGES, UNC45A, NUP98, LOXL2, SNAI2, HNRNPR, ZNF22, TUBB4B, RPP30, RBM39, PSMD7, BAZ1A, DLST, BRD7, MOGS, RSL1D1, SACK1H, IGFBP3, PABPC4, TUBA4A, IPO5, MYBBP1A, SLC25A1, POLR2E, HMGA1, CLIC1, RRP1B, IMMT, RPL7, FSCN1, RPN1, PHLDB2, DDX6, LRRFIP1, UBE2I, WDR76, RPL19, RBM3, THOC3, ANXA5, SFPQ, IGFBP7, TAF6, DAZAP1, MDK, RPL18, SEPTIN10, SLC3A2, RBM4, THRAP3, AKAP8, PURA, TSPO, FRG1, STRBP, PRPF31, EFHD2, RTF2, DDX24, LSM2, RSF1, DKC1, C1orf116, ADRM1, MYCBP, H1-3, RPS19, SUMO2, DPF2, SRSF7, SRRT, DAPK3, CAV2, SMARCC2, ITPRID2, CIRBP, PDCD10, NUP93, CCDC50, VAPB, TRMT112, RPS27L, ZNF638, TOMM20, CNN2, EGFR, HSPH1, HMG20A, SRSF4, IGFBP2, HDAC1, PXN, HNRNPH1, MAT2A, WDR3, ATP5F1A, HNRNPK, EPRS1, UPP1, CHCHD3, DCAF13, FLOT2, DDX49, MT1X, CTTNBP2NL, SNRPD3, RING1, MARCKS, WTAP, UBE2L3, YES1, MPHOSPH10, PRG4, DDX1, RRP7A, GMPS, RBM17, FERMT1, ACTL6A, FN1, MRPL32, HSPA5, H2AC18, FLNA, SRSF1, AFAP1L2, RFC1, KRT18, HMGB2, ATP1B3, COLGALT1, GTPBP4, H1-0, RPL36A-HNRNPH2, RALA, EDC3, IGFBP5, PRPF6, PRDX2, RTCB, DHX9, DAXX, STRAP, EIF3E, RIOX1, POLR1C, RPS10, DUT, KPNA4, ERC1, HNRNPL, CDK1, RPA1, NOP16, DNAJB1, RFC3, CPSF1, LAMA3, TOP1, MAP3K20, DDX52, NIPBL, CHAMP1, RPL6, SCEL, SNRPD2, MYL12A, SCAF4, AP2B1, EEA1, RPL27, XRN2, CANX, MKI67, SUGP2, PSMD14, PTHLH, ATF1, HPCAL1, HMGA2, DDX60L, PDCD6, PHIP, NACA, MED15, HADHB, CAPN2, POM121C, UHRF1, NOLC1, POLE3, LMNA, TPI1, RMP64, RBIS, HSPB1, ALYREF, ATAD3A, AATF, NELFB, PPIE, ZC2HC1A, PUF60, SEPTIN9, PCF11, HNRNPH3, GAPDH, SON, CSTF2, DDX39A, S100A11, WDR5, DDX3Y, PAXBP1, MDC1, PPIG, RAI14, SEC61A1, DUSP11, BUD31, CDCA5, KIF4A, NELFE, EIF1AX, PKP2, PPHLN1, DNAJA1, RAC1, VASP, RPL13, LSM8, BMP1, MSN, FIP1L1, RPL28, EIF3K, LYAR, FKBP4, TGFBI, BRIX1, NSRP1, CEBPB, CAV1, MAP7, TINAGL1, LAMB3, CD55, PSMA4, MFAP1, EDC4, HSPA9, PLAUR, NOL11, PPP1R12A, RPL36, SNRPE, PSME3, TJP2, SAFB, WDR36, PKP1, DYNC1H1, ZNF326, RPL38, PDLIM1, ARPC1B, EXOSC9, NOP53, PPP1CA, CPSF6, OGT, RCOR1, BNC1, NXF1, GRN, KIF22, KRR1, HLA-A, HNRNPC, POLR2H, SAP18, IGF2BP2, WDR77, NSUN2, NET1, RPL7A, MRPS7, ACTG1, SUMO3, CMSS1, RAB8A, CDC27, PSMD13, PRPF8, MISP, SNRPB2, CDKN2AIP, CEP170, PTGES3, PHF3, EZR, PRMT1, KIFC1, HGS, ARPC4, FJX1, LIN7C, ZC3HAV1, SCD, HSPA6, UTP14A, HSP90AA1, UBTF, RFC5, H1-2, LUC7L3, SYNCRIP, PRRC2A, RRP36, SLC1A5, EXOSC1, PCM1, TGFB1, GSN, NOP2, MAK16, CAPZB, RPS7, CGAS, MCM4, TFAM, SRRM2, C12orf43, SELENOS, FAT1, OCIAD2, TFAP2A, CCDC137, P4HA1, ANP32A, PSMA3, RPS3A, RPL14, BOP1, ZGPAT, NELFA, FEN1, CAPRIN1, SPTY2D1, PEX11B, RPS24, SRSF2, ZBTB11, VCL, PDCD6IP, SMOC1, ZMYM2, ATP6V1E1, SLC2A1, TP53BP1, PCNA, PML, PHB1, SEC13, PSMD4, RHOA, PTK2, FAM169A, ANGPTL4, PPFIA1, MAEA, PPAN-P2RY11, MRPL11, COL12A1, EXOSC4, RPS19BP1, TMED10, BMS1, SLC4A1AP, CAVIN3, RAP1B, PSPC1, EEF2, ITGAV, S100A14, CLIP1, TUBB, RNF20, RPL3, MYH9, RPS20, ZC3HC1, RPL15, SUMO1, H3C15, RAN, TECR, LAMTOR1, DNAJB6, SAP30BP, ZCCHC8, SMARCB1, RPLP2, CCT4, DDX21, CTNNA2, SACK1A, SPTAN1, GNL3L, GJB3, FBLL1, CAB39, WDR1, SMARCC1, YWHAH, S100A10, PSMB5, SERPINB5, AHNAK, MYH10, SNRNP40, SQSTM1, PGAM5, XAB2, KIF2C, EXOSC10, TRIM29, MTREX, CAPN1, LDLR, VCAN, TRA2B, TOP2A, SART1, GLYR1, EEF1D, TUBA1B, MYO1B, FBLN2, NOL10, RNH1, ZC3H14, YLPM1, AP2S1, UQCRQ, C19orf47, KHDRBS1, NUP107, GOLGA3, PPP1R13L, GLG1, SUZ12, SAA1, MRPS12, SET, STON2, COPA, SCAF1, ARPC5L, MED4, MED14, COL4A2, POLR2B, CWC15, THSD4, THOC5, STK26, PSMC3, CDK11A, NOM1, RPS12, CHLSN, MYL1, CUL4A, CHTOP, PSIP1, RBM19, NIP7, RAB10, TBL2, CCT2, DNAJC7, PPFIBP1, API5, S100A13, CXCL12, RBM5, RAD21, LSM6, YBX1, RRBP1, SNRNP70, CTTN, HNRNPA2B1, MRPL16, RPL9, SSR4, HNRNPD, TASOR, AGRN, SSB, RPS15, PHF14, TPM3, COL17A1, RACGAP1, RPS18, MAFF, ILF2, SBDS, PRP4K, RNASE7, NUP133, LRRFIP2, DDX27, HABP2, PSMB1, KRT14, NAT10, KIF2A, NOP10, SCRIB, H4C1, SMCHD1, DHX37, WDR75, TCERG1, RAB35, PLEKHG3, YWHAQ, SND1, ARHGEF2, ISY1, CPNE4, TOPBP1, CDC37, PKP3, TMEM214, NPM1, CRNKL1, CAPZA2, H2AC14, RBMXL1, HNRNPUL1, TFAP4, SF3B4, DDX47, DDX10, GNL3, CNN3, STRN3, DDX23, PLOD1, DYNLL1, PALLD, RPL23A, RPN2, PSMC6, SF3B5, PRPF3, SDAD1, UBXN7, NUCLEOLIN, POLR1D, WDR43, CAP1, RPL17, DDOST, MRPS11, LGALS1, NUP188, HACD3, ENO1, SPTBN2, HDGF, IMP3, NSFL1C, MRPL14, MBD3, C1orf122, POGZ, WNT5B, CDCA8, ZNF593, HSP90B1, FGG, DONSON, WNT5A, POLR1F, FBXO28, SERF2, XPO1, POLR2C, URB1, RUVBL1, ATP1A1, CLTC, MATN2, FMC1-LUC7L2, TEX10, DYNLL2, HMGB1, FGFBP1, EPPK1, ACTN1, CCDC12, WIZ, RPRD2, KRI1, ZC3H18, DSG2, PDS5A, MACROH2A1, NUSAP1, NOL8, HNRNPM, CTDSPL2, SEPTIN7, SEPTIN8, FYTTD1, EPS15, SACK1B, DDX42, MFGE8, NCBP1, PARVA, NUP160, DNTTIP2, FLNC, RPSA, CTNNA1, ABI1, ERLIN1, TRMT61A, TMOD3, PCLAF, RAI1, CISD3, RANGAP1, SIPA1L1, RACK1, PHB2, KPNA3, DYNC1I2, PSMD12, TXN, NAP1L1, ATP6V1G1, CHP1, DOCK7, MED23, SVIL, PFKP, LAD1, RBM28, ALKBH5, ATRX, VIRMA, UBA52, PDS5B, GNB1, RPS3, TGFB2, CMAS, GPRC5A, TIMP3, CCT3, TNXB, STAU1, PPIA, TES, MBNL1, PPP1CB, RBM8A, RBBP5, CORO1A, EIF4A1, EIF4B, TPM1, APEX1, BCAS2, MIF, SMU1, BCAP31, LTBP1, THOC6, SULF2, SRP14, BOLA2, SFN, COL1A2, PPP1R18, PAICS, FHL2, KRT9, RBFOX2, SF1, MMP14, CROCC, RECQL, CYCS, EXOSC6, RPS9, TSR1, RPS11, KRT2, BSG, SELENOH, GNG12, NSUN5, CDH1, SLC25A6, CSTF3, CTNNB1, JUP, MYO1C, NCKAP1, SKIC8, RRP1, ACTR2, AREG

Column: 41467_2023_37021_MOESM5_ESM.xlsx-Supplementary_Data_1-Unnamed_1
Caption: characterise the composition of cSCC IACs. Liquid chromatography-coupled tandem mass spectrometry (LC-MS/MS) analysis identified **1**  Supplementary Data 1
Genes (1625): CHD1, NGDN, ZNF593, COL1A1, SFN, GAPDH, RPL13A, MRPL11, PWP2, KHSRP, LMNA, INCENP, RPL13, ANGPTL4, CCDC50, KDM2A, MYH9, ANP32A, HNRNPH3, FLNB, RBM7, MBNL1, DUT, LCP1, DNAJA2, FUBP1, KDM1A, CLTC, MYOF, LIMS1, RBM14, RBM42, DDX17, ARPC2, DHX9, SMARCA2, HDAC2, PSMD4, GTPBP4, YWHAG, EFEMP1, PSMA5, TLN1, SUMO1, MAFF, RALA, PSMC1, CAVIN1, CNN3, NUDT21, RRP36, VASP, HNRNPA2B1, SF3A1, PPFIBP1, TCOF1, NSFL1C, IGFBP4, DYNC1LI1, RANGAP1, NUMB, PHIP, GNL3L, PURA, EXOSC4, SERPINE1, FLG2, EGFR, S100A8, EIF4G1, LUC7L3, IQGAP3, RBM15, ATP6V1B2, CBX1, WDHD1, SNRPB2, TOP2A, TMED2, PDIA4, TASOR, HADHB, YBX3, IARS1, CDK1, CHCHD1, PRPF6, BYSL, ERLIN2, CYCS, RBM19, ZNF638, SLC35B2, SRP14, GLIPR2, EIF3B, FLOT1, TAF10, IGF2, POLR2D, LEMD2, ILF2, PRPF40A, SLC25A10, WNT5A, HNRNPUL1, RANBP2, ABT1, CYB5R3, DDX18, LSM14A, DDX24, ALKBH5, PPP1R13L, ZNF185, RBBP6, SEH1L, LMO7, EPRS1, PHF14, EIF2S2, FGFBP1, PSMA6, FTH1, PWP1, FAM169A, LSG1, RFC5, GOLGA3, EVPL, DECR2, DNAJB1, PSMC6, DPM1, CTSC, SND1, HNRNPH1, PLEK, NOM1, HNRNPM, TBL2, MED23, MFGE8, GATAD2A, COL5A1, KIF23, IMPDH2, TMEM63A, DDX41, SUN2, HNRNPAB, KRT18, ITGAV, NDUFA9, TPR, PRC1, TINAGL1, COIL, PSMD11, HMGN1, EIF3F, RAD21, SNRNP40, NACA, NUP98, COL12A1, SLC25A1, CAPZA1, CAPRIN1, NOP2, H3-3A, SAP30BP, SMU1, TPD52L2, NELFB, MATR3, PSMA3, NOC4L, TPM1, TM9SF3, TNC, FGA, SPOUT1, RPS5, VCAN, WDR46, SMARCA4, FEN1, CCAR1, PES1, MDN1, RPN1, TRIM33, CSRP2, KIF2A, DDX1, CDC40, IK, CDK9, PSMB5, ERC1, NHP2, POLR1E, YBX1, SF3B5, RAB13, CCT4, SEPTIN6, AHNAK, BLM, KRT2, NCOR1, RAD18, NUP188, NVL, FKBP5, EXOSC1, EDC3, DIDO1, NME1, IGFBP7, RIOX2, UTP15, AP2S1, LRRFIP2, CDCA8, YWHAE, STK26, CHLSN, PRPF8, GNAI3, C1orf116, PRKDC, TARDBP, RPL22, MCM7, RTRAF, MYO1B, CDC26, SF3B6, LRRFIP1, KPNA4, RFC2, ACTB, TES, GNL2, FBL, SUPT16H, PQBP1, PPIL1, FSCN1, AP2B1, TOPBP1, RPL34, S100A6, DDX27, H1-2, PKM, WDR12, PCM1, SMNDC1, PSMC5, RPS16, ATRX, LIMA1, CFL1, RFC1, RRP1B, SNRPD1, TOR1AIP1, EXOSC10, YWHAB, HP1BP3, NCOA5, SMC3, MVP, BRD2, RPRD1B, SRCAP, DDX10, TRIP12, SLK, ATP1B3, MYO5A, PHF2, TCEA1, ALDOA, C11orf98, CIRBP, POLR1C, CDYL, GNAI2, INF2, LYAR, EEF2, DNAJA1, NOL10, INTS6, PAXBP1, TFAP4, HNRNPD, CAPNS1, KRT16, PUM3, CTNNA2, UTP4, RUVBL2, CDKN2AIP, ABCD3, SMARCC2, OSBPL8, SMARCC1, LAMA5, DDX21, NOL8, LAMC1, PCBP1, NOP14, MPHOSPH8, URB1, DBT, ADAMTS1, ZNF22, SMCHD1, PDCD6IP, SRSF2, CAPN1, ADAR, SLC25A6, PSMC3, FBXO28, RBMXL1, CAVIN3, TMEM214, PRDX6, VCL, TPI1, GTF3C4, DHX15, TGFB2, LAD1, AFAP1, RNH1, RPL7, CCDC59, VPS35, COPA, UHRF1, MAD1L1, ZFR, CPSF3, CTNNBL1, U2AF1, UTP20, NOC3L, PPL, PABPN1, ANXA5, GLYR1, SRFBP1, DDX3Y, SYNPO, NUP214, GNB1, KRT8, HEATR1, SLAIN2, SON, CRTAP, SFRP1, HSPA8, CLIP1, HNRNPR, HCFC1, RRP9, RPLP1, EIF3A, TRIR, PALLD, RPS15A, RPL11, ACTR1A, PRRC2A, PDIA3, RANBP1, ARID1A, RRBP1, RPS27, TONSL, CAPZA2, BAG2, FUBP3, MAP7D1, CORO1C, INTS14, MED16, TRA2A, RBM12B, HSPG2, SCAF11, FBLN1, NXF1, SRPX, RPL38, ZC3H11A, FERMT1, CMSS1, F13A1, HSP90B1, ETF1, ARPC5, ARPC1A, RPL29, RBM45, MGST1, SURF6, DCTN1, RBM10, MTREX, STRN, MOGS, SPTY2D1, AIMP2, MAPRE1, RPL35A, S100A14, CSE1L, P4HB, SNRPD3, MAP3K20, SSRP1, LRPPRC, CPSF6, SF3B2, PDLIM4, PLOD1, PTGES, CSTF1, THOC1, DSC3, TBL3, IPO7, SF3A3, WDR82, ROCK1, XPO1, CD2BP2, DDOST, RPS17, XRCC5, POLR1B, DNAJC19, SUMO3, ACTL6A, EIF4H, TMPO, MRPL16, BNC1, CNN2, KIAA1217, CAVIN2, PLS3, ARHGAP29, CTNNA1, NBN, TGFB1, IGFBP5, DBN1, NOP16, GMPS, SUPT6H, MED15, DSP, COL1A2, CPNE3, WDR1, TOE1, RPL10A, GTF3C2, DIMT1, PLRG1, TMEM201, HSPH1, DDX50, RFC3, SERPINE2, RPL5, LAMTOR1, DYNLL1, TUBA4A, VIM, PRDX2, SRSF4, SACK1A, SRRT, ITPR3, KRT1, SQSTM1, NUP37, DST, AP2A2, SMARCE1, RNPS1, PABPC4, LAS1L, RPL23A, RBM26, RPL26, EPS15, PTHLH, BAZ1B, STRN3, NOP58, CDH1, TRIP6, UTP3, RTCB, RACK1, SEC13, KRI1, NT5E, SPTAN1, CD59, IGFBP2, RPS27A, UTP14A, TGFBI, PTGES3, LAMB1, TPM2, GALNT2, DNAJC8, RPS19BP1, NUP205, CFAP20, SSBP1, PDCD10, PRNP, CRNKL1, LDHA, RPS28, NUP88, LTBP1, EFHD2, RAB35, RPS15, TRIOBP, LSM8, TRIM28, UBXN7, DDX54, PPIE, VCP, CXCL12, MPRIP, WDR36, SMARCB1, CILP, PPP1CC, FGB, U2SURP, PRPF31, COL4A2, SELENOH, NSA2, MDC1, EPN2, PPIL4, SSR4, CDC37, SEC61A1, KRT5, DAZAP1, UNC45A, HSPA5, AHNAK2, MMP28, PSMA4, NIFK, FAM120A, CHTOP, FUS, IGFBP3, CHD4, PSMD8, RPL9, LSM14B, MYH14, HNRNPDL, TF, FHL2, RPS4Y1, NF2, RPS3, FXR1, LIG3, PHLDB2, MPHOSPH10, ZC3HAV1, CSTB, SERPINH1, PAK1IP1, CDH3, PDIA6, EPPK1, CBX8, RCC2, WDR5, RPS11, B2M, BANF1, HNRNPA0, TAF15, SRSF10, CAP1, NAT10, GTF2F1, MRTO4, SVIL, AFAP1L2, WDR76, DDX31, SLTM, EIF4B, STRAP, NONO, MAP7, GTF2I, DCD, ACTN4, VIRMA, PSIP1, PICALM, RPS23, PSMB4, PRPF38A, TFPI2, RPL7L1, DHX33, RPL17, EIF3I, MRPS12, MARK2, VAPA, NUSAP1, H1-1, GRN, SRSF9, ILK, POLR1A, GTF3C3, SNRNP70, RBIS, EMD, RPA1, MPG, WDR26, ZC3H18, HSP90AA1, NAP1L1, NOP53, ABLIM1, PTBP1, TSLIG3A, PHF3, STOM, RAD23B, KLC2, LUZP1, SNAP23, AHCTF1, KIF5B, SRSF3, STIP1, DYNLL2, PSMC4, KRT17, REXO4, EIF3E, BMS1, TAGLN2, CUL4A, ZC2HC1A, RSF1, RIOX1, SRP9, RPL30, TGM2, NIPBL, DNAJC7, ATP6V0A1, SARNP, FABP5, CDC73, UTRN, PRRC2C, CHP1, TKT, NOP10, PDGFC, HRNR, SEMA3C, RPS18, ITGB1, RPL6, PRPF4, NUP160, SPCS2, LRRC59, DDX39A, EDF1, H1-4, CCT2, HNRNPA1, YTHDC1, DAPK3, RAB5C, ZMYM4, SLX9, TSR1, CCT6A, MAN2A1, RPL35, INTS1, H3-7, NID1, SACK1B, RPL3, CTTNBP2NL, KRR1, ACTN1, RAVER1, FLNA, RNF2, CALR, RBM5, SCD, NSUN2, RAB10, CEP170, HSPA9, KRT6B, SUB1, BAZ1A, WTAP, STK24, CHMP1B, CACYBP, STOML2, SERPINB5, KAT7, SSB, ATP6V1E1, ISOC1, IMP3, ERH, NUP58, SMC2, RBMX, ILF3, YWHAH, SF1, NOC2L, YES1, UBE2I, AREG, DKK1, H2AC21, UQCRQ, MRPS11, TPM4, CANX, BCAP31, CTNNB1, C12orf43, PA2G4, PARVA, RRP1, BCLAF1, KANK1, RPS19, RBM17, CALD1, PRPF3, WDR77, NUP107, CAPZB, SLC25A3, HGFAC, KHDRBS1, FASN, CDCP1, THBS1, RAC2, PDCD11, APEX1, KANK2, PFKP, MARCKS, DCAF13, CNOT10, EIF6, RRP12, POP1, SCRIB, ARF6, RSL24D1, SUPT5H, MYL6, EWSR1, RPL27, ATAD3A, RPS2, H1-10, RPS29, EED, XAB2, PCID2, STON2, ELAVL1, PPHLN1, RBBP5, SBDS, SMARCD2, UTP18, VPS26A, POLDIP3, RAP1B, HSP90AB1, DDX3X, NUP85, SNRNP200, VPS29, KIF2C, SF3A2, MYO1C, RPL18A, HMG20A, CCDC80, RCC1, KRT9, SIPA1L1, GOLGA2, RDX, HDAC1, HLA-A, XRN2, UTP11, CTBP2, AATF, PXMP2, NUP43, DOCK7, PPP1R10, RUVBL1, EEF1D, MPHOSPH6, PSMD2, ARHGEF2, CDC27, EXOSC9, ENO1, DDX52, SPTBN4, RPL14, CTSV, LDLR, GLG1, WDR33, ESF1, HACD3, BASP1, CSTF3, FBLN2, CNOT9, UPF1, RPL19, VDAC2, EXOSC6, TNS4, SART1, EEF1B2, TNFRSF6B, SMARCA5, SRSF1, IPO5, EXOSC3, SMARCA1, DDX47, FIP1L1, EIF3H, CCN1, MSN, QPCTL, LARP4, BUB3, SLC2A1, SERBP1, SAFB2, U2AF2, S100A10, RPL23, ARPC3, KPNA2, P3H1, G3BP1, CLIC1, RBM8A, FGG, AP2A1, RCL1, PUF60, RFC4, HNRNPLL, SLC38A2, COL7A1, SEPTIN8, SMC1A, DPF2, PRDX1, PARP1, DNTTIP2, S100A16, RRP8, RECQL, CCN2, CENPB, HMGN4, MYH10, LGALS3, NHSL3, TUBA1B, RPS20, MYO18A, SNRPE, WDR3, LGALS1, DNMT1, ERLIN1, INTS3, MYBBP1A, PSMC2, FTSJ3, NET1, NUP62, RBM3, RPL8, PIMREG, GNG12, PRSS23, TCP1, RAI14, AQR, MORF4L2, KRT15, RPL28, CAB39, PARN, PLOD2, PHB1, TMA16, S100A9, CPSF1, COL6A1, TOMM20, TRA2B, CWC22, DKC1, CDC5L, MDK, TXNDC5, FAT1, CLDND1, NSMCE4A, KRT24, RPP30, TMCO1, HNRNPF, GIPC1, PSPC1, UBAP2L, NUP54, ACSL3, RPL12, RRP15, WBP11, POLR1G, C1orf174, CD44, ARID2, CHAF1A, ERP44, RPS24, QSOX1, H1-0, TXN, PSMA1, SLC25A5, CWC15, MRPL14, FAM32A, RPL15, PHF5A, RPF1, BCAS2, TRMT61A, COL16A1, POLR1D, EEA1, POGZ, NPM3, SOX15, NOLC1, SRSF6, CCT7, NUDC, NOL7, SYNCRIP, RAE1, HMGA2, IFI16, SKP1, SRPRB, SF3B1, ANAPC7, SPTBN1, SMOC1, CD55, DYNC1H1, MISP, COA5, SMTN, CNOT12, EPS15L1, EEF1G, C1orf122, ACIN1, URB2, RBM25, RPS8, AP1B1, IGF1, CAPN2, NOB1, BAIAP2L1, RPF2, CALM1, ANLN, TRMT112, PSMB2, GOLGB1, CCDC12, RPL18, PGK1, LGALS8, TRIM29, THOC7, RPS4X, RHOG, PPIA, EBNA1BP2, HMGN2, LRCH3, KIF22, FERMT3, CAV2, MED20, CMAS, BRIX1, POLR2H, RPRD2, BCCIP, SCEL, PPIB, H1-5, NOP56, HNRNPK, HNRNPU, SACK1H, PSMD13, AHCY, POLR2A, FLNC, AKAP17A, LEO1, ALYREF, DCTN2, BRD7, KARS1, RACGAP1, MIF, VAMP5, GSN, ITPRID2, PSME3, MCM5, SDCBP, HTATSF1, CAV1, NPM1, APOB, SEPTIN9, PFN1, S100A11, SLC4A1AP, PPP1R18, MFAP1, OGT, CSNK2B, SEPTIN11, LMNB2, DDX6, RAP1A, ITGB4, MBD2, PKP1, THSD4, RPS7, EXOSC5, SMPD4, DSTN, TPM3, SEPTIN10, ZC3H14, NUCLEOLIN, PAF1, RPS14, CTBP1, LDHB, PDLIM7, PPIH, STAG1, MCM2, GPRC5A, YWHAZ, KRT14, THOC5, DDB1, LAMA3, RPLP2, PAM16, NCBP2AS2, PTP4A1, FSAF1, PRG4, EFTUD2, CORO1A, EIF3K, ZGPAT, LOXL2, PCF11, OCIAD2, KRT7, HSPD1, FOSL1, MACF1, SIN3A, ADRM1, CPSF2, RPL24, MYCBP, PTPRK, RPS6, MAEA, HMGA1, DAXX, SP100, GATAD2B, EIF2S1, LBR, LIPG, PDS5B, DLST, ACTG1, NKRF, STRBP, THOC3, RPL31, THOC6, PPP1R9B, SELENOS, GAR1, NOL11, TWF1, UPP1, RPS9, SLC1A5, RMP64, SUZ12, ZBTB11, RPS27L, SNU13, TCERG1, RPL36, RPL26L1, CEP131, RTF2, KIFC1, MBD3, CBX3, DECR1, LAMC2, S100A13, MYO10, DONSON, AURKB, PHB2, SNTB2, ENAH, YWHAQ, ESRP1, CKAP2, WDR43, JUP, PLAUR, SLC3A2, RPA2, ALDH18A1, EXOSC7, SRRM1, PDLIM1, ITGA6, LENG1, MCM4, LSM2, DDX60L, HSPB1, TOP1, MCM6, PLEKHG3, BOD1L1, DDX23, EIF4A3, AIMP1, KRT72, GSTP1, SUGP2, BUD31, DDX49, MED14, EIF3M, DSG2, IGF2BP3, CNOT3, CHMP4B, FBLIM1, AAAS, BUD23, POLR2E, DYNC1I2, GTF3C1, SEPTIN7, EIF3G, DDX39B, CTTN, HTRA1, RBM34, POLR1F, SRSF11, CORO1B, RPL7A, FLII, SLC16A1, RPL4, SAP18, AFDN, PAWR, MACROH2A1, MYO1D, EDC4, HGS, PXDN, G3BP2, WDR18, COL17A1, FYTTD1, CISD3, PCLAF, MRPL32, CHERP, TP53BP1, RAN, CORO2A, KPNA3, RRP7A, API5, PKP2, CHAMP1, UTP6, PALM2AKAP2, NUP35, CEBPZ, NOL12, PNN, CEBPB, H3C15, PPIG, RNF20, DDX51, RBM28, EPHA2, PSMB6, WDR74, MAGOHB, TMEM43, MTA2, SF3B4, SKIC8, AKAP8, AMOTL1, CCDC86, NCKAP1, CXCL6, SNRPD2, PLOD3, MAK16, HNRNPL, RPS25, LTBP2, CCT5, PCNA, WDR75, AGRN, GRWD1, UTP23, SCAF1, HMGB2, SNW1, RPL32, PSMD3, ACTR2, ARPC1B, TJP1, RNASE7, PDCD6, FMNL2, PRDX4, NDE1, PRP4K, NUP153, TMED10, SRSF7, TMOD3, CTDSPL2, CD109, LMNB1, PACSIN3, LIN7C, C19orf53, ADNP, PHLDB1, CSRP1, EZR, ITGA3, CD151, SNRPA, SNAI2, ADAMTSL4, PDS5A, DBNL, EIF3D, DUSP11, C19orf47, DSC2, RPS12, TUBB8, IGF2BP2, SAP130, SIPA1L3, CRISPLD1, ISY1, MMP14, KPNB1, PAICS, DARS1, RBM27, NSRP1, UBTF, PEX11B, LEMD3, PIP, RPL37A, USP10, TJP2, HMGB1, DEK, PNO1, H2AX, CDK17, SRSF5, TAF6, IMP4, SPTBN2, RAD50, CKAP4, PRKAR2A, CCT3, PRMT1, SAFB, TIMP3, DMAP1, CLTB, NCBP3, COLGALT1, BAIAP2, DDX42, PPP2CA, CUX1, CDC42, CCT8, ARPC5L, BMP1, VAPB, TEX10, USP7, BOLA2, SRRM2, RPS13, GNB2, ANXA1, DDX5, RRS1, WAPL, SPATS2L, THOC2, MYO6, S100A2, CROCC, RNF40, H1-3, POLR2B, THRAP3, CCDC137, PPP1R12A, PPFIA1, BPTF, SFPQ, RAB7A, KRT19, NOP9, SMC4, TNPO1, DHX37, LLPH, H4C1, C1QC, POLE3, FBLL1, LRCH1, YLPM1, CLTA, SCAF4, RBM22, KRT6A, IQGAP1, NUP50, PPP1CB, CPSF7, RARS1, DDX46, EIF3L, XRCC6, NOL9, PGAM5, CPNE4, RSL1D1, ATAD2, UACA, LASP1, MED4, NOL6, TSPO, ATP6V1F, IMMT, ZMYM2, AKAP8L, ZCCHC8, SYMPK, TFAP2A, FN1, INIP, SNRPF, SNRPA1, POLR2I, FKBP4, C1QBP, TSLIG3B, POLR2C, DNAJB6, CTNND1, NCBP1, SEC61B, SEC16A, MAP7D3, PSMD6, LSM6, DLG1, BOP1, TFAM, DNTTIP1, FLOT2, CNOT1, PPP2R1A, HNRNPA3, TMEM33, ACTBL2, NELFE, MATN2, PSRC1, ATP5F1A, EMG1, KTN1, GNL3, PML, PPP1CA, SDAD1, PSMA2, PTK2, RBBP4, HABP2, IRF2BP2, PLEC, LSM4, RPN2, MCM3, ZNF326, TNS3, HDLBP, PELP1, NUP155, RPS3A, DSG3, NUP133, RALY, PLAU, SULF2, PFN2, SERF2, QKI, GPATCH4, PXN, MRE11, FHL1, P4HA1, FJX1, PTBP3, SF3B3, OLFML3, TNXB, TECR, BSG, NIP7, TMED9, AP2M1, HDGF, MACROH2A2, RBM39, GJB3, ELOB, ZNF207, MRPS7, PKP3, STAG2, PSMD14, RBBP7, PSMB1, TPX2, PSMD7, TXNL1, TOP2B, ACTR3, CCAR2, NELFA, GTF3C5, SLIRP, EMC2, USP39, PDLIM5, S100A1, CDCA5, KRT10, NUFIP2, WIZ, RIF1, SNRPC, ZDHHC5, HAT1, CSTF2, ZNF384, DIS3, NUP93, TUBB1, CGAS, SUN1, COPB2, PCBP2, WNT5B, SMARCD1, DDX56, RING1, PSMD1, TP63, PRPF19, CBX5, VDAC1, ELOA, MKI67, MAP4, RPL27A, SAA1, PHGDH, SYNE2, RAI1, NUMA1, STAU1, CSTF2T, MTA1, PSMD12, ATXN2L, CENPU, CHCHD3, ATP6V0D1, CAD, LAMB3, ZC3HC1
